Paper: PMC6502962
Source: Rummagene, which extracts columns of genes from supplementary tables. Genes are given as human symbols even where the study used another organism, and not in the table's order.

Column: fgene-10-00405.nxml--Unnamed_0
Caption: be related to fertility or boar taint traits were also reported by other studies (**Table 3**)  Comparisons between DMC related genes of this study and identified genes for fertility or boat taint traits of other studiesCo-found geneACACACAPN10CYP21A2CYP27A1DICER1FTOHSD17B2IGF2LHBPARVGPCK1SALL4SERPINC1SS18TGFB3
Genes (15): ACACA, CAPN10, CYP21A2, CYP27A1, DICER1, FTO, HSD17B2, IGF2, LHB, PARVG, PCK1, SALL4, SERPINC1, SS18, TGFB3

Column: Data_Sheet_2.xlsx-Enriched_genes-Gene
Caption: with 2089 DMCs (704 unique DMCs) were enriched in 112 GO terms (Supplementary File **S2**)  GO terms and enriched genes associated with DMCs  Click here for additional data file
Genes (295): ACACA, ACACB, ACLY, ACO2, ACVR1B, ACVR2A, ADA2, ADAM17, ADI1, ADRA1A, ADRB2, AFAP1L1, AGO2, AGPAT1, AGPAT3, AGPAT4, AKAP10, AKT2, AKTIP, ALDH2, ANKHD1, AP2B1, AP2S1, AP3B1, APOE, APP, AQP1, ARHGAP8, ARMC1, ARPC1B, ATG2A, ATG4B, ATP1A1, ATP1A2, ATP9A, B4GALT7, BAMBI, BCL11B, BCL3, BDNF, BLM, BMI1, BMP6, BMP7, BMPR1B, BPI, C4A, CACNB4, CACNG1, CAMK1D, CAPN2, CAPZB, CATSPER4, CC2D1A, CCL22, CCND2, CCT2, CCT5, CD247, CD46, CD9, CDC123, CDIP1, CDK20, CHID1, CHMP1A, CLCA1, CLMN, COL5A1, COPS3, CPPED1, CPT1A, CPT1B, CRYL1, CTSD, CYBA, CYP21A2, CYP27A1, DDOST, DDRGK1, DGAT1, DGCR8, DHRS11, DICER1, DIS3L2, DKC1, DNAAF11, DNAL4, DNMT3A, DPEP1, DYNLT4, EDN3, EGFR, EHMT2, EIF3I, ELF5, ELOVL1, ENOPH1, EPAS1, ERG, ETFA, F12, FADD, FADS2, FASN, FBP1, FCN2, FDXR, FFAR3, FGF9, FOXN3, FOXO3, FRZB, FUBP3, FYN, GALNS, GBA1, GLI2, GNB1L, GPI, GPX1, GRB10, GTF2E2, GUCY1A1, GYS1, HADHA, HAMP, HOXA10, HPS4, HR, HSD17B2, HSF1, HTT, IFI30, IGF2, IGF2R, IGFALS, IGFBP1, IKBKB, IL34, ITGB1, ITGB2, ITPK1, JAK1, JAML, JAZF1, JUP, KAT5, KAT8, KCNB1, KCNJ5, KCNN3, KEAP1, KLF15, KLF3, KLF6, LATS2, LGALS8, LHB, LIMA1, LIN52, LMO1, LMO4, LMX1B, LNPK, LRPAP1, MACROD1, MACROH2A1, MAN2B2, MAP2K1, MDH2, MED27, MLPH, MSH2, MYO7A, MYOCD, NAGS, NAP1L4, NAPA, NCAPH2, NCOR2, NELFCD, NFATC2, NHERF1, NHERF2, NLRC5, NLRP3, NOS3, NPEPL1, NR3C1, NR5A2, NTMT1, NTN1, NUBP2, ORAI1, PALMD, PAQR7, PARK7, PC, PCK1, PCSK2, PDIA6, PEDS1, PEMT, PHKG1, PHKG2, PIGU, PIK3R5, PIP4K2A, PITPNC1, PKD1, PKD2, PLIN5, PNPLA3, POR, PPP1R7, PPP2R2B, PPP6R2, PRKAA2, PRKAG1, PRKCZ, PRKG1, PRKN, PRR5, PSMA7, PTBP3, RAE1, RAMP1, RB1, RBFOX2, RNF4, RSPO2, RUVBL2, RYR1, S1PR2, SALL4, SARDH, SCO2, SCP2, SEC24A, SERPINB9, SERPINC1, SFT2D1, SKIC2, SLC30A5, SLC9A2, SMYD3, SOX10, SOX2, SPARC, SREBF1, SRPK3, SS18, STIM1, STX16, TBCD, TEAD1, TEAD3, TEAD4, TERT, TFB1M, TG, TGFA, TGFB1, TGFB3, TGFBR3, TIMP2, TJP2, TNIP1, TNXB, TPO, TPPP, TPST2, TRAP1, TRIM10, TRIM21, TRIP13, TYK2, U2AF2, UBE2I, UCHL5, URM1, USP7, VAMP4, VAPB, VARS1, VARS2, VDAC1, VNN1, VWF, WDR45B, WIPI2, WNT4, ZNF217, ZNF831

Column: Data_Sheet_1.xlsx-12738_DMCs-Gene_name; Data_Sheet_1.xlsx-415_genes_associated_with_DMCs-Gene_name
Caption: P-values, Q-values, associated genes, genetic features and methylation levels are listed in Supplementary File **S1**  Details of 12,738 DMCs with chromosomes, positions, P-values, Q-values, associated genes, genetic features and methylation levels  Click here for additional data file
Genes (408): ABR, ACACA, ACACB, ACLY, ACO2, ACTN1, ACVR1B, ACVR2A, ADA2, ADAM17, ADAP1, ADI1, ADRA1A, ADRB2, AFAP1, AFAP1L1, AGO2, AGPAT1, AGPAT3, AGPAT4, AKAP10, AKT2, AKTIP, ALDH2, AMZ1, ANGPTL7, ANKHD1, ANKRD60, ANKS1A, AP2B1, AP2S1, AP3B1, AP5Z1, APOE, APP, AQP1, ARHGAP8, ARMC1, ARPC1B, ARPIN, ATG2A, ATG4B, ATP1A1, ATP1A2, ATP9A, AUTS2, B4GALT7, BAMBI, BANP, BCAS4, BCKDHA, BCL11B, BCL3, BDNF, BLM, BMI1, BMP6, BMP7, BMPR1B, BPI, BTBD9, C4A, CACNB4, CACNG1, CAMK1D, CAPN1, CAPN10, CAPN2, CAPZB, CATSPER4, CC2D1A, CCDC42, CCL22, CCND2, CCT2, CCT5, CD247, CD300C, CD46, CD81, CD9, CDC123, CDH1, CDH13, CDIP1, CDK20, CDSN, CHID1, CHMP1A, CHRM1, CLCA1, CLMN, COL5A1, COPS3, COX10, CPPED1, CPQ, CPT1A, CPT1B, CRHR2, CRYL1, CTSD, CYBA, CYP21A2, CYP27A1, DDOST, DDRGK1, DGAT1, DGCR8, DHRS11, DICER1, DIS3L2, DKC1, DLK2, DNAAF11, DNAL4, DNMT3A, DPEP1, DYNLT4, ECHS1, EDN3, EGFR, EHMT2, EIF3I, EIPR1, ELAC2, ELF5, ELOVL1, ENOPH1, EPAS1, ERG, ETFA, EVL, F12, FADD, FADS2, FADS6, FASN, FBP1, FBXO6, FCN2, FDXR, FFAR3, FGF9, FKBP10, FOXN3, FOXO3, FRZB, FTO, FUBP3, FYN, GALNS, GBA1, GLI2, GLP2R, GMFB, GNB1L, GNG12, GPI, GPR4, GPX1, GRB10, GRIFIN, GRK2, GTF2E2, GUCY1A1, GYS1, HADHA, HAMP, HCRT, HCRTR1, HOXA10, HPS4, HR, HSD17B2, HSF1, HSPB7, HTR4, HTRA3, HTT, IFI30, IFT38, IGF2, IGF2R, IGFALS, IGFBP1, IKBKB, IL34, INTS3, IRF8, ITGB1, ITGB2, ITPK1, JAK1, JAML, JAZF1, JPT1, JUP, KAT5, KAT8, KCNB1, KCNJ5, KCNN3, KEAP1, KLF15, KLF3, KLF6, KLHDC4, KRT31, LAG3, LATS2, LETM1, LGALS8, LHB, LHFPL2, LIG3, LIMA1, LIN52, LMO1, LMO4, LMX1B, LNPK, LRP8, LRPAP1, MACROD1, MACROH2A1, MAN2B2, MAP2K1, MDH2, MED27, MICU1, MLPH, MPC1, MSH2, MSI2, MYO7A, MYOCD, NAGS, NAP1L4, NAPA, NAXD, NCAPH2, NCOA4, NCOR2, NDEL1, NELFCD, NFATC2, NHERF1, NHERF2, NLRC5, NLRP3, NMUR1, NOS3, NPEPL1, NR3C1, NR5A2, NTMT1, NTN1, NUBP2, NUDT3, OPALIN, ORAI1, OXCT1, PALMD, PAQR7, PARK7, PARVG, PC, PCK1, PCSK2, PDCD1, PDIA6, PDSS2, PEDS1, PEMT, PGLYRP3, PHACTR3, PHKG1, PHKG2, PIGU, PIK3R5, PIN1, PIP4K2A, PITPNC1, PKD1, PKD2, PLIN5, PNPLA3, POGK, POMGNT1, POR, PPP1R7, PPP2R2B, PPP6R2, PRKAA2, PRKAG1, PRKCZ, PRKG1, PRKN, PRR5, PSMA7, PTBP3, PVRIG, RAB17, RAC1, RAE1, RAMP1, RB1, RBFOX2, RBM38, RNF4, RSPO2, RTL1, RUVBL2, RYR1, S1PR2, SALL4, SARDH, SBF1, SCO2, SCP2, SEC24A, SELENOF, SEPTIN1, SERPINB9, SERPINC1, SERPINH1, SFT2D1, SIRT7, SKIC2, SLBP, SLC18A2, SLC25A15, SLC30A5, SLC5A10, SLC66A1, SLC7A1, SLC9A2, SLCO2A1, SMYD3, SOX10, SOX2, SPARC, SPATA22, SPATA2L, SPNS1, SREBF1, SRPK3, SS18, ST3GAL3, STIM1, STX16, TAGAP, TAS1R2, TBCD, TDRD10, TEAD1, TEAD3, TEAD4, TEPSIN, TERT, TFB1M, TG, TGFA, TGFB1, TGFB3, TGFBR3, TIMP2, TJP2, TLR5, TMEM80, TMTC4, TNIP1, TNNI1, TNXB, TPO, TPPP, TPST2, TRAP1, TRAPPC13, TRIM10, TRIM15, TRIM21, TRIP13, TRMO, TSPAN9, TYK2, U2AF2, UBE2I, UCHL5, UCP3, URM1, USP7, VAMP4, VAPB, VARS1, VARS2, VDAC1, VNN1, VWF, WDR37, WDR45B, WIPI2, WNT4, WRAP73, ZER1, ZNF217, ZNF831
